Paper: PMC5407472
Source: Rummagene, which extracts columns of genes from supplementary tables. Genes are given as human symbols even where the study used another organism, and not in the table's order.

Column: ACER-41-939.nxml--Gene
Genes (7): TLR7 TLR3 TLR8 TLR4 HMGB1 TLR2 CD14

Column: ACER-41-939-s001.docx-0-BV2; ACER-41-939-s001.docx-1-SH-SY5Y
Caption: in cell lysates was observed (data not shown). Raw Ct values are depicted in **Table S1**  Table S1. Summary of mRNA Ct values in BV2 and SH‐SY5Y  Click here for additional data file
Genes (9): TLR3 HMGB1 TLR8 TLR7 IL6 LY96 TLR2 CD14 TLR4
